Gene lists read by software from the paper's tables and supplementary files (Rummagene). Names were converted to human gene symbols, whatever the organism studied; row order is not kept.

Genes (17): CETP, ERBB2, AADAC, SFRP1, ATP2B1, MAPK10, SERINC2, ARHGEF7, USF1, NOP2, COL16A1, AIM2, GAS1, ALOX12, FOXO1, METTL3, ZNG1A
Column: JCMM-28-e18021-s003.xlsx-Sheet1-Unnamed_3

Genes (18): MMP17, PSAT1, CCR7, STAT4, NSUN2, CXCR4, CCDC80, AXL, ZC3H13, SNRPA1, CASP8, RB1, CD38, MXRA5, COL5A2, PLCG1, LIAS, ST7L
Column: JCMM-28-e18021-s003.xlsx-Sheet1-Unnamed_4

Genes (17): BUB1B, ELANE, PIGR, SELL, NSUN3, CACNA1C, KIF26B, GAS1, CCR7, CTSD, DLST, CASP2, METTL14, BDKRB1, DNAJB6, GREM1, CX3CR1
Column: JCMM-28-e18021-s003.xlsx-Sheet1-Unnamed_5

Genes (17): ISG20, FLNC, ATP1A3, C3orf38, PJVK, VSIG4, FOLR1, C5AR1, PAK4, NSUN4, RBM15B, LAMP3, MRPL15, EMP1, LUM, STEAP3, CD38
Column: JCMM-28-e18021-s003.xlsx-Sheet1-Unnamed_6

Genes (16): CCL19, IFI27, CCR7, CASP3, SKP2, NSUN5, SELENOS, ABCB1, GSK3B, CXCL9, CBLL1, IFNB1, SRPX, SLC31A1, UBD, LRFN1
Column: JCMM-28-e18021-s003.xlsx-Sheet1-Unnamed_7

Genes (14): IL1B, CXCL9, WTAP, CASP6, CLEC5A, LEMD1, FDX1, COL6A6, LCK, ANXA2, BTN3A3, TIMP3, NSUN6, CD48
Column: JCMM-28-e18021-s003.xlsx-Sheet1-Unnamed_8

Genes (11): GSDMA, CXCL9, NOTCH4, INAVA, RBM15, NSUN7, CXCL10, HMGB1, LYAR, LIPT1, AADAC
Column: JCMM-28-e18021-s003.xlsx-Sheet1-Unnamed_9

Genes (8): BUB1, DLD, RNASEL, TRDMT1, PI3, CXCL11, SLC9A1, VIRMA
Column: JCMM-28-e18021-s003.xlsx-Sheet1-Unnamed_10

Genes (8): DBT, SLAMF7, CXCL9, PYGB, SNCA, CXCL13, TET1, TMEM139
Column: JCMM-28-e18021-s003.xlsx-Sheet1-Unnamed_11

Genes (12): FAP, MATN3, CILP2, PSMC4, GAPDH, STRAP, SHKBP1, SFRP2, ANKRD27, GJB2, CCL28, ZNF146
Column: JCMM-28-e18021-s008.xlsx-Sheet1-Supplementary_table_2_The_primer_sequence_used_in_this_study

Genes (2197): TENT5B, DEFB125, GRIK5, EIF4G1, USP6, CABLES1, BIRC7, CHML, LCN12, MTURN, MCM8, SMC3, TAAR2, MCUR1, S100A3, DOCK4, CENPF, EXTL3, INPP4A, GINS1, ZDHHC9, CACNA2D1, DGUOK, MCM2, DNAH10, COL11A1, SLCO1A2, VAPA, RSAD2, RCN1, RELL1, FUBP1, ZNF257, SPOPL, AGBL1, HSCB, C19orf47, NEUROD2, C3orf49, POMC, TOX2, PEA15, CYGB, SERPIND1, RHAG, TMEM74B, MOCS1, GDF11, ANKRD30BL, ID3, PLAG1, CHAF1A, CDYL, SGO2, EXPH5, OLFM1, ACBD3, MASTL, ANKRD30A, LRRTM4, IL17RD, ELAPOR1, NDNF, U2SURP, CNTD1, HAP1, ORC1, RAPGEF4, SACK1E, MT1A, TK1, BEST3, SSR4, PEG10, CSNK2A1, MCM4, SPACA7, ZNF565, PGM5, ZBTB38, RPH3AL, FHL5, RIMOC1, UBE2NL, HAUS8, SHISA6, PCNX3, TMEM239, POU1F1, RAI2, ENTHD1, OR51E1, ESRRB, SMC2, KCNMB4, PRELID3A, NME5, IFT38, EMC1, CYLC2, SLC8A2, PLCB1, NUSAP1, PRKAB2, POLQ, ENG, ZFP14, PTER, PPP3R2, SLCO6A1, TPM3, TAC3, CHADL, DLX5, C5orf34, ACAA1, ZNF160, SLC22A8, ABI2, ATF5, NECTIN3, SMC6, GPA33, SYTL4, SHROOM2, DOK5, CD300LB, IL20RA, LEF1, ROS1, ZFP64, ACSL5, GRAP, GAS1, TTK, PBLD, CASP8AP2, BORCS6, PYCR1, NOTUM, BCL2, CILP2, TRIR, SAA1, MTR, GJA4, MAGEB4, CPED1, XPO1, SLC25A40, KIF18B, ING1, CKAP5, DCAF12L1, HOXC4, CTNNBIP1, CFHR5, GAGE7, LRRC47, VHL, TEX28, ZNF829, MELK, GLCE, OR4D5, CD8B, CDADC1, MUS81, FLYWCH2, TPGS1, PIK3C2G, TASP1, DBF4B, TUBA1C, RTL3, TMEM150C, BMS1, TENT5D, SEC23A, KCNQ1, PENK, PLXDC2, RGL1, PARP14, IFT22, TCAIM, C19orf12, JMJD7, WNT2, PSRC1, DONSON, MAP7D3, ZNF229, RP2, ZFP82, MRGBP, TTC13, TTF1, TRPV2, GREM2, CCDC25, GXYLT1, OR1G1, WFDC8, EGLN2, LCLAT1, URI1, CTCFL, FOXM1, PHC3, CLEC1B, KRT31, PTF1A, BABAM1, LY6G6C, ARF6, ADAM17, CD59, CFLAR, POMGNT1, KDSR, KIFC1, RAD51AP1, KIF23, PANK2, ZNF527, MPI, CCDC124, SHPK, MTUS2, KCNH8, ACTN3, PPP1R8, PRELID2, CCNE1, TOR1AIP2, RASSF9, DNTT, NDUFS2, SMPD3, TRIM6, DYNLRB2, PPP2R1B, CDKN2D, SPTAN1, ODAM, TRIM40, OSBPL2, UBAP2L, SPNS3, OSBPL1A, PGAP6, TOMM40L, FSD1, ADAR, VN1R1, USP24, MRPL54, EXOSC7, UVRAG, LY6G5B, GJB2, CYP2F1, ISL2, CCL28, CHTOP, CITED4, KRT75, SCN2B, ANKRD65, NOC4L, OTOP3, RASL11B, DEPDC1B, ARL4A, HLCS, ITGA9, ERC1, NRG4, GAL3ST3, ZNF155, AVEN, EGLN1, MYL3, CASP10, DMBX1, IL11RA, KCNK18, HAPSTR1, DBH, HPS3, GRIA4, CHRNB2, PAK4, ABHD5, ATP6V0A4, VSIG10, WNT4, WWC3, ABHD14A, CALHM4, TMEM229B, ARHGEF3, ANKRD36B, RPL18, TCF19, SPICE1, MRPS33, SFRP4, KLHDC1, KIF20B, B3GLCT, ELP6, TMEM89, MDC1, RUMY4, MGAT5B, KIFC2, ZNF567, PPP3R1, KDF1, LHX3, SUPT5H, RAB6B, RTRAF, ARNT, HAUS7, PIK3CA, MSLN, RECQL4, NDC80, ILF3, TSC22D2, FBXW11, GPER1, BAAT, DYNC1I1, FSTL4, RAB36, UBE2U, PBOV1, HIPK1, UMODL1, BOC, XRCC1, ADAMTS3, TFAP2D, SPATA46, ADAM8, ERICH3, SGF29, HUS1B, RPS9, PRPF40A, RPL32, IER2, EIF1AX, HOXD3, GLRA2, JUNB, CNST, ZNF875, TMEM17, KCNK6, ISG20L2, KLHL1, FAM9C, FAXC, SRR, MTNR1B, ERBB4, RBM8A, ZNF519, PKIA, PTTG2, CLINT1, KNTC1, SP5, ITGA2B, ZBP1, CRISPLD1, TCF4, ANKRD28, TMEM52, OR11A1, LMNB2, PTGER1, RTP5, XPR1, ERCC6L, LGALSL, CADM2, SMAD9, C4BPB, TAS2R43, CKS1B, BHLHE41, MTMR12, SLC6A2, SPINK13, VWA3A, KDM2A, ACE2, TSPAN5, CBS, FGF19, CDC25C, TRPM3, RGS13, PHTF2, FMN2, UBAC2, STX12, RPL27A, RFK, ZNF560, CDC123, MAP2K6, RAB22A, PLA2G4D, SLAMF6, FGF1, ZNF566, OR51D1, HMG20B, ZNF404, FBP1, CRACR2A, TLL1, KRT32, H2AC15, ENDOG, METTL25, EIF3K, TSPEAR, TRIM63, CSRP3, C14orf132, LCOR, CENPI, ZNF850, ACE, JHY, PINX1, SHQ1, LARP6, C6orf15, IL12A, IL4I1, CEMIP2, TRPC6, ZNF516, KLHL29, PPP6R3, TIMM29, POP1, HABP4, ANKRD29, MCFD2, SLC38A1, FBXW10B, RSPO2, ZNF432, P2RY14, IDH3G, FOXA2, TMPRSS2, GFRA3, ICAM4, CCDC170, PTPRN2, ZNF283, TANC2, PDE6H, FEN1, FGF13, DNM2, EPHA5, TRMT9B, LCE1F, FUNDC1, SLC2A3, RNF133, FUS, RAD9B, GTSF1L, SLC22A15, GPR19, SLC7A1, ASPA, VEGFD, ZNF225, FABP3, IL1RAP, PIP5K1B, POLR2B, ZPLD1, ALPK3, UGT1A6, DNASE1L2, SEC61A2, TBX10, ZNF398, MCM3, STRA6, SFRP2, USP18, PRR5, CATSPERT, SYN3, GSTZ1, CDC45, OGFOD1, PTPRE, SLC39A1, CIC, KANSL3, NPR3, MRGPRX2, NOS1, EPCIP, TRIM11, CYP39A1, TIGD7, SLC22A2, RTL9, SLC52A3, UQCC5, ENTPD3, MXD3, TXNL4A, DOCK5, ZNF831, CNTN4, ZNF569, EYA4, SLC16A11, ST3GAL1, KIF11, MTG2, FBXL12, FAM177A1, CCDC68, CCDC54, DHCR24, FBL, COL5A2, LRRC10B, AKT2, OBP2B, GYG2, WAC, TUG1, MSRB2, LHFPL1, GSTT4, ADARB2, USP29, DECR1, HHIP, GSTA5, ANKDD1A, MAP10, NOSTRIN, SARS2, EPRS1, ZNF266, CYP4A11, PARD3, GLYCTK, ATP2B1, GSTA1, ADAMTS2, KRT35, LMO2, MICAL3, ZNF665, MED31, SCGB2A2, SERPINB2, SCNN1B, WFS1, CABCOCO1, APH1A, PRSS22, OBI1, PAH, TRIP13, SORBS1, CYB5R1, ORC2, CCBE1, AIDA, COL6A5, RBP1, SLC38A9, KRT27, LOXL3, LRAT, RHBG, OR2W1, KCTD7, PNMT, CDHR4, CIBAR1, CSNK1G1, TBL1XR1, SLC16A13, OR1L3, SNRNP200, TRIB3, CHPF, MARCKS, MT-ND1, ELAC1, PEX7, SACK1D, STAC, LRRC4, CXCL12, PTH2, TGIF1, MAP6D1, HS3ST3B1, CDH6, SHISAL2A, ASPSCR1, PDE10A, ERVMER34-1, EPS15L1, COL3A1, ZNF382, SERP2, TFB1M, PARP1, PGR, RYR1, CCDC60, LRFN4, RHOXF2B, COX11, ENPEP, VLDLR, ERLIN2, KIF15, B9D1, DTL, GRAPL, MYOM3, EFCC1, ADAMTSL2, KLK3, KLF7, MLLT3, LRIG3, RBBP8, CAPN1, IDH1, RIC8B, MRPS5, SPOCK2, HTATSF1, COLEC11, BRCA1, SETDB1, KITLG, ZNRF3, RHBDD1, STON2, TLE2, SERTAD2, TMEFF1, GPATCH1, PRDM16, GGCX, MCM10, ANKRD27, TMEM26, SGCG, PIM2, BEX2, RPS27L, ABCD2, TXNL1, LTBP2, SH3BP5L, NKX3-1, DCUN1D2, STK24, NPPA, NRN1L, ZNF585A, PDK1, GTPBP4, CENPL, CLIC2, TACC3, DIDO1, PRC1, ASAP2, SCGB2A1, ABI3BP, HEATR1, HTR1D, ZNF570, APOH, ALPK1, PIP5K1A, ARAP1, TTC17, PTGS1, CHTF18, STX18, CDK20, SLC24A4, RCOR3, AURKA, H2AC11, F7, SRXN1, BSND, CCT6B, SMIM23, CA12, KIF4A, SCN9A, RAD23A, PPM1H, NOL4L, ZNF558, SACK1A, ZNF551, GON4L, MRPL19, LUC7L3, UBIAD1, PFN4, SORBS2, RPS6KC1, GLP1R, GUCY1B1, BAMBI, IZUMO4, PCYT1B, PROK1, NYNRIN, RGS5, ANKRD36, CA6, CNTN5, ZSWIM5, USP37, CCDC112, TRIM4, FAM117A, TLR4, ARHGAP4, LRRC1, TPST2, CEACAM1, PPP1R14B, PANK3, IMPG2, FIBIN, RARB, FAF1, STRAP, TBC1D16, UBXN10, CBY3, CCDC43, RNPC3, AGTR1, PPP1R1C, PDC, HOXD1, RIMS3, TNFAIP6, ESPL1, PYCR2, ITLN2, GABRB1, PRKG1, TMEM121B, ZRANB2, INPP5K, ZNF93, RNF207, TWIST2, TEX11, TPH2, SLC25A35, FAP, EPS8L1, ETNPPL, ZNF157, ZNF492, LRRTM3, POMZP3, ANKFN1, LGALS3, ISLR, THAP3, ZNF473, NHEJ1, FYB2, SLC18A3, CST2, ZNF280A, KIF13A, GRM8, MAD2L2, PODXL, WASHC3, FOXI3, CA5A, SCNN1G, FBXO31, C1orf35, DPEP1, ZNF302, KEAP1, ZPBP2, RDH11, FNBP1, SESN3, STMN2, TSC22D1, BEX1, MSX2, LMX1B, CYP3A7, C14orf39, MAP1LC3A, HTR3A, KRT5, CWC27, ARHGEF2, ARHGAP11A, HYCC2, CST5, DUOXA2, ZNF114, PLCXD1, GATA2, MINDY4, GEN1, GALNT16, ZNF311, TEK, ZNF599, RPUSD2, KLF15, SVIL, PTTG1, NPDC1, TP53BP2, FAM209B, WNT16, HEMK2, LRRC14, LAMTOR5, CENPU, MRGPRX3, PSIP1, NKD1, PGC, TUBB, ZNF529, TMED4, GUCA1C, ZNF528, VSIG2, AKIP1, SLCO2A1, SF3B2, DYNLT3, CSF3, MACIR, PEX11G, CELF2, CTRB1, LRRC7, RGS19, AKAP8, MCM6, WSCD2, DLGAP5, PI4KB, MIEF1, ABL2, DSN1, RRM2, LHX5, ANGPTL5, WIF1, ITGB5, ARID4B, PCDHGB2, CCN4, UPF2, DAND5, SETD9, ZNF772, UBAC1, SAMD9, CRTAP, RIOK1, TMEM185B, ECT2L, DOLK, ZNF682, PDILT, CPEB1, SUSD4, CPA1, RCN3, SPATA25, CDC16, USP43, KDM5D, HINT2, TICRR, MT4, CITED2, CIMAP2, QPCT, CAD, TEX12, SLITRK5, XRCC5, GZMB, GSTM1, TOMM70, SPRR2D, DHX16, MBLAC2, MX2, YTHDF1, CCNA2, UBXN7, NWD2, ELP3, SMN1, IL33, CTSE, KPNA6, BBOX1, PEMT, ZMYM1, RPS4X, ARG1, MAB21L4, TTC21B, TMPRSS13, BCL9L, ATPSCKMT, RPH3A, PRPF3, ME1, CCNB2, SCML1, ZNF17, NPM2, VEGFB, GMEB2, CCL25, PIGH, CLDN4, MTBP, SEMG1, NUDT2, ALLC, FCHSD2, PDZD8, TMEM266, ALDOB, MAST4, SS18L1, CDCA8, SLC17A9, TRIM59, DCN, PKMYT1, ZFP36L1, ZFPM2, THRB, MSL2, GLI1, LMTK1, COPS7B, DDIAS, TENM1, TIPRL, ENPP3, ZSCAN1, PPARGC1B, OSBPL6, KRT6C, PIGP, CRB2, NFU1, TRIM9, DDX39A, OSBPL5, GOLPH3L, GRID1, GDAP1L1, SPRYD4, C2orf72, DNAJC18, CNGB3, SPATA31E1, ASB1, SKIL, BDP1, AIPL1, RBM12B, HSPB8, PLPP2, FAM86B2, KLRC2, CARD10, TUBA8, TSPAN11, ATP2B3, NKAIN2, PPID, RNF17, KIT, ZCCHC2, SYDE2, IFNB1, ZNF506, ZNF419, PSD2, KRTAP3-1, PCGF2, TNNC1, ICAM1, COG2, IGSF23, TNS4, ECM1, CD58, GSTA3, PTPRB, RBM38, TIRAP, OIT3, HOXD12, POLR3G, RNF144A, PTPRA, TMPRSS11A, ZNF493, HES5, HELB, KCNMB3, PPIF, FAM171A1, MOSPD1, IREB2, ASCL2, KNL1, OR6K2, SPC24, PRKAG3, CCL11, MATN3, XKRX, ACOX3, UBE3D, CYP24A1, GSTA2, ROPN1L, B3GALT1, CPA2, DNAJB12, CDC7, SERPINA10, PMCH, CSMD3, SPATA18, SHOC1, CEP128, SF3B1, SLC7A3, RPL12, KCNMB1, LRCH2, UFL1, PPP3CC, ZNF281, NXPE2, GADD45G, EFHD1, GMNN, TONSL, PTPRO, IGLL1, SEMA3G, BMP4, ZNF354A, POLG2, RPS17, PXDN, CCDC148, RMI2, FHIP1A, RSRC1, PHGDH, DHTKD1, SFTPA1, GID8, CRADD, TUBA1A, GABRR3, IL26, NUF2, CSGALNACT2, SGCA, COL10A1, DIO3, GREB1, MBLAC1, MANEAL, DHX9, KRTAP9-9, ZBTB21, CYTL1, MMP26, INPP5B, VWDE, PAX8, SHFL, RASGRF1, BORA, CIROZ, TRPC1, PRLHR, ATP8B4, SLC25A43, GAB2, SLC10A3, ELL, ZNF583, PPEF1, CHST9, SETD5, WT1, CABLES2, RALGAPB, CLK2, VPS16, RELA, CLEC3B, TCEAL1, ZNF146, UPK3B, EBPL, NPRL3, THRAP3, ABCC12, ZNF169, ZNF587, USHBP1, FAM168B, CABS1, RPL10, GJB5, SCAI, SOX6, POFUT4, THBS1, IMPACT, PPP1R2, LRRC28, SLC22A25, CDKN2A, SLC1A4, HS3ST1, SLC43A3, FAM227B, TRIM24, HOXB4, IRF2BP2, PRSS36, ITGA1, CFP, SCARB1, FAM178B, KIF2C, FN1, FBN3, LIN54, RILPL2, IL17B, PRKCD, INSL3, LMOD3, SLC39A12, TAS2R8, NHLRC4, NEK2, RNF32, FOXL1, TAF1A, ZNF418, SEMA3B, SMS, MED29, CFAP91, ZNF543, SPINK6, KSR2, CRAT, CAMK1D, TUBB6, HEG1, CRIPTO, SMIM9, DIRAS3, GJD2, KCNQ4, WRNIP1, DCBLD2, ARHGAP18, TST, NR2C2, PCDHB6, SIM2, GAP43, C7orf33, ELN, TMOD1, PROZ, TRIM62, TNFRSF10A, FAM169A, ABCA4, RANGRF, KLHL30, FDXR, BEX5, ARRDC1, TMEM117, GNPDA2, ASXL1, INHBB, EFNA5, CDK14, CADM1, GRB7, PRRG4, PLEKHG5, TLE6, S100Z, GAS6, DCST1, ZNF530, CNTNAP4, TMEM62, ATP2B4, VPREB3, ZNF512B, TRIML1, ZNF248, MFSD2A, FMNL2, PTH1R, PELI2, ADD2, THOC3, KLHL20, BRIX1, PIR, GDF2, PNOC, DEFA6, RASSF2, KCNS1, GSAP, PPP4R3C, ANKRD13D, MAU2, NR2F6, AKR1C3, HTR3C, MBD3L1, ADAM23, INKA2, DEFA5, ZCCHC12, CALR3, PBK, NR1D1, ZNF593, CST1, TIMP3, DTNB, ASPM, ZXDA, ADAMTS19, PHIP, HIVEP2, ARL8A, RAD9A, MTFR2, MEOX1, NR5A2, ADAM30, ZCCHC18, KIF20A, ZNF304, PLBD2, USP32, TMEM229A, CNPY2, FGF8, PTK2, EFCAB3, DNMT3B, PHYHD1, SLC6A15, PPP2R2C, RBP4, NCAPH, APLNR, ZNF233, MSRA, CRYBB3, TNFSF8, NDUFV1, ZNF181, EFEMP1, DCLRE1C, RNF43, UNC93A, ID1, RUBCNL, SMPD4, THEMIS2, SAT2, MIP, DLG2, PROX1, KCTD3, RIMS2, IL23A, OTOP1, WDR37, EPYC, ATP5MC2, FJX1, VN1R3, RNF168, SLC1A1, LARP1, SPAM1, ZNF701, MGME1, FGF20, CCL27, ALDH3A1, NIF3L1, CD2BP2, KLK15, SEC14L1, CCDC14, BRCA2, CXXC5, CAMSAP2, CTH, C8orf58, MEIOC, NUDT7, FAM241A, PADI2, ASS1, TRIM58, KRI1, TFG, HDGF, CHRNA3, TRIM38, ISYNA1, SPOCK1, AP1M1, EXD3, SCARA5, RPS8, LHCGR, CELF3, TANGO6, ATAD2, FERMT1, OR2T8, GTSE1, RBMS1, PITRM1, CRNKL1, MFSD11, SYT9, FGGY, ATP8B3, CDK5, WIZ, C11orf52, TNFRSF19, ZNF439, TP53I11, IRS1, BUB1B, OR3A3, HDAC9, STAR, NPR1, ALG5, FAR2, ARFRP1, PARM1, ADAMTS8, TUBA3C, FAM32A, NUMBL, ZNF300, RPS15, CDH12, RARRES1, EDN3, CHERP, FMNL1, LINGO2, ARHGEF37, SCN3B, ERBIN, CNTNAP2, CCNYL1, MXRA5, TSKS, TMEM187, SLC47A1, HYCC1, ACVR2A, SDK1, NTN5, CPSF7, MCC, PLEK2, PLPP4, RHEB, PIGV, SHKBP1, TCEANC, EOGT, SLC25A6, LDB2, TNFRSF10C, SEPTIN4, WDHD1, DLX1, KHDC4, TRIM44, DYRK2, GAD1, SLC9A2, KLF6, CYP1B1, MKRN3, TAF4, SPATS2L, MON1A, MSRB1, MCM5, SPX, TRMT44, ZIC3, IFNL2, AK7, DEMA1, EXOC8, FITM2, UBTD2, CLEC4M, CD177, FBXO25, TAB2, DNMT1, POLR2M, PPP1R36, LRP1B, SEC14L5, KDM4D, ACY1, WFIKKN1, ERCC3, PRPS2, TMEM131L, HS3ST3A1, DLK1, ENPP6, TRAF3IP2, GHSR, LARGE2, ACP7, C2orf68, FANCD2, BCL2L15, SLC4A1AP, TBX3, KCNJ10, LDB3, MUCL1, DIAPH3, MYBL1, SLC44A2, B4GALT5, DNAH14, IFNAR2, DIPK1A, POTEM, SLC2A8, CBLB, BPTF, ZNF347, KAZALD1, TRIP12, GUCD1, LPCAT2, ZNF383, COL17A1, GPD1L, RPL9, RNF169, EIF2S2, EIF6, LMO3, PRR16, AFG3L2, TOP2A, TPP2, CDH23, MTTP, LACRT, KRTAP4-3, TET1, EXO1, TNS1, ZNF384, FAM181B, ELF3, TBC1D31, SLC38A3, ZNF440, MLLT10, PHLDA1, VPS72, DHX35, HMGCS1, WDR62, IPO9, TROAP, TRH, SLC5A4, DCAF15, DNAJB1, POU4F2, LYSMD1, TECTA, KIAA1549L, LIG1, ZNF611, CYP26A1, FAM13C, HTN3, NOX4, MCL1, KIRREL1, TRAK1, CDC20, IFFO2, DKK1, PCDH20, STIL, PIWIL2, TUBA3D, ZNF154, LIAT1, KRT23, DISP3, RAD52, SOX14, DAPL1, XAF1, INAVA, LPCAT1, SMARCAL1, SPIRE1, CRKL, GNB5, PTCH1, CCL14, ZDHHC1, THBS2, ZC3H15, PISD, ZNF385B, KIF1B, SAA2, PLA2G4A, C6orf136, ATRNL1, SSTR4, PSEN2, CHGB, TMEM171, PRUNE1, SSBP2, ACO2, SGO1, SULF1, USP6NL, SCN1A, TAS2R45, CTSH, GPI, FGF9, KCNN1, SAMD4B, BDNF, NRSN1, ARG2, FBXL3, EPHA7, HNRNPU, ATF7IP, HEXIM2, MAP2K4, DENND4B, EPHB2, PI4KA, CLASP1, SLCO5A1, DUSP23, APCDD1, CD209, SLC12A8, CAND1, COL22A1, ATAD3B, DDIT4L, LECT2, PRR15, SUPT4H1, ARF1, ZNF449, NUP153, SLC22A9, RANBP1, SLC17A2, RARG, ABCF1, DNASE1L3, APEX2, ABHD12B, MAP7D1, PER3, FXN, CENPK, MPST, DKK4, PLD5, TRAPPC4, CEP135, PRSS58, EFNB2, TBX19, LHFPL5, TCF7, OTUD4, C1QTNF3, ELOVL6, ALPK2, PCCA, PTRH1, MAP4, UBE2C, ANLN, TULP2, PPP1R21, TUBB1, TMEM81, GPX2, MYBL2, KCTD12, CYB5B, ASIC1, HSD11B1, PDE4A, FBXO5, TEAD1, COL15A1, TNRC6C, TOPBP1, TRIM72, CALHM1, VSTM2B, CMTM8, TGIF2, CISH, CENPA, ZNF738, TNIK, SRARP, ATP5F1C, INSYN1, INTS10, CMKLR1, HHAT, ADAMTS1, MXRA8, LDHAL6B, E2F8, C22orf31, PRCP, CTSK, FSCN3, PTPRF, ANGPTL3, ACTL9, HNRNPUL1, NRIP3, TESC, MEIOB, SH2D5, RRP9, NUP155, DCUN1D3, SPAG11B, HSH2D, PTP4A2, RPL34, PEAK1, HROB, CIP2A, HDC, ABCC4, CAPS, HEY1, FAM184B, TM2D3, ANXA7, EEF2KMT, SMC1B, OR1D5, AMY1C, S1PR3, LPAR4, SYNGR3, MKI67, CSTF1, PAGE2B, CRX, CP, KIDINS220, ZIC4, NAA40, TTR, PLK1, LMBR1, HSPA6, ZNF559, SFN, RPL29, WDR26, ASF1B, CRIPTO3, ZFAT, NUCLEOLIN, PZP, CST7, ASPG, MT-ND2, YPEL2, ZWINT, RERGL, SHANK1, BARHL2, RPL13, MAOB, KRTAP11-1, REPS2, DCUN1D1, CARMIL3, LRRC49, ZBTB35, HSD17B2, FNDC1, MKNK1, TBCB, BHLHE22, TPX2, EPHB6, LRP2, FOXP4, HS2ST1, STON1, RNFT1, BLM, CKMT2, FLYWCH1, EEF1AKMT3, RSF1, CLCNKA, PRPF31, NOXRED1, HMGB4, ABHD6, RPS4Y2, PDE5A, PMAIP1, HADH, SMYD1, GDPD4, ZMAT3, GALNT10, IL10RB, FRK, SMG5, FCER1A, RIPOR3, STAB2, PNLIPRP1, MYH9, KLHDC9, NDST3, LRIG2, SLC39A3, NUDT18, PAQR4, WNT6, CHID1, NCAPD2, OSM, GUCA1A, MINAR2, PCGF5, SPDL1, IL17F, ZNF367, STAG3, KCNH7, FMNL3, DTD1, NUDT5, PSTPIP2, SLC35E1, STARD7, OSBPL7, DMRTA1, NDC1, PKLR, ATP6V1F, FOXO4, BUB1, RGS17, ART1, KCNK2, CHRM1, NUDT4, TGM4, C3orf80, CFAP300, PHF3, NAB2, PNPLA4, PLEKHG7, STK32B, SMARCA2, COL8A2, GJA10, GALNT15, RIF1, MED26, DPEP3, ESYT1, P2RX4, HOXD4, NVL, DGKE, PARD6B, FAM209A, RFC3, LHX2, SPAG5, ANKLE1, FIRRM, ZNF69, COL24A1, KLK1, AADACL2, WFDC1, TM4SF19, DCPS, LDAH, PRIMA1, SPATA19, PHF19, GPR83, MYOM1, UNC5C, ACTR3C, MLNR, ARHGEF28, ATP8B2, BOK, CFAP97D1, NAB1, TUBA1B, ZNF512, ZNF787, MORC3, AXIN2, AMOT, PLEKHM3, RGS1, ATL2, SPTLC2, RPL17, TMEM161B, AKAP12, SLC26A7, TMEM167B, PEX12, ATXN3, ARPC2, LYPD2, LNX1, FZD10, SCNN1D, HJURP, EIF1AY, CPB2, PLPP5, GPN2, HSD3B2, SRGAP1, MSX1, ZNF180, PLEKHA1, NEIL3, KRT6A, H2AC12, CA9, CRYBA4, HPS4, CENPE, MAMLD1, ASTE1, NRG3, PSMC3IP, PSMD4, FAM110D, PLCD1, FAM89A, GPR149, ZNF674, RASA2, ZNF585B, KRTAP17-1, TMEM65, AEN, TERB2, EID2B, PRTG, SEZ6L, AP1M2, RASGRP1, SMC4, TADA1, IGLL5, CACNA1G, CCDC69, MYO9B, SLC18A2, CELSR1, SORCS1, RRAS, ITPKC, COLGALT2, UBE2E2, LRRN2, SERPINE1, SBSPON, IGF2BP2, OPTN, SPTSSA, PCDH10, BMP15, CST3, NDRG3, CYB5D2, TPM4, COQ8B, DYNC1I2, HMGCLL1, CFAP92, ELF5, CREB3L3, SCT, TRAM1L1, CDH7, SOAT2, TMEM220, ZNF688, GTPBP2, STRIP2, RSPH4A, CA5B, RFC4, ATP6V0B, NFE2, SALL4, MGARP, ANAPC1, FOXQ1, ZNF678, ZNF121, RBM18, MDM4, PRG2, RAMP3, SNAP47, H2AJ, ZNF274, CAMKK1, AAK1, RO60, STK17B, ZNF644, PSMC4, IL37, CPAP, PTPMT1, POLE4, ZNF461, PLEKHH2, NKX3-2, TSSK3, FANCB, SLC13A5, PDSS1, PHACTR3, FIGN, CCDC150, KREMEN1, IGBP1, KIF14, FMO2, CHEK1, FILIP1, THOP1, ZNF334, MFN1, UBA2, RSKR, CES1, SAMD1, TTC39C, PFKP, SPTSSB, GRAMD4, CLEC1A, ENTREP1, IZUMO1, ANP32B, CACNA1F, ZNF704, TTC12, LMO4, HCRTR2, TMPRSS15, PALM, CKAP2L, NUP54, PRAG1, B4GALNT1, ADSS2, AHCTF1, ABI1, DACT2, SOX7, ZNF700, RASGEF1C, ACVR1C, MUC22, DHRS7B, CTNNA2, EXT1, USF3, HSD3B1, HMGB2, ANKRD1, RANGAP1, SLFN12, IDS, CPLX2, MCTS1, THEM4, RSPO3, ACTN1, GPR88, GUCY2D, KLF8, MACROD2, KRTAP4-4, ANGPT4, TDRKH, PAPPA2, SLC16A9, CXCL14, COL8A1, TMEM222, CDC37, ADGRG4, ADRA2B, TMEM198, TSSK6, ABCG2, BANF1, ADCY4, CETN2, EIF5B, NECTIN1, CUL5, CRCT1, TYK2, MON1B, HYAL2, RHOXF2, FGF4, MUC17, KCNJ8, GATAD2B, SLC35G1, PDE2A, HOOK2, ITGA6, MICU3, ZSCAN4, DARS2, PHF21A, CDCA5, C10orf53, PPAN, MYH7B, RPL14, INMT, RFLNA, NEO1, BDH1, GRID2, SERPINA11, GSTM3, SPAG6, CEP72, ARHGAP28, BEND6, PHF21B, PDE3A, TRIM48, SEC14L4, SYT6, MOS, ATP1B3, SHCBP1, KLK12, CLDN6, SEC11C, ZBTB11, MYORG, CYP11A1, COL12A1, CASP12, SLC35D4, PROSER3, ZNF25, FAM20C, NOP56, HAPLN4, KIF1A, MPG, CCDC18, CNTNAP1, DNM1, AMFR
Column: JCMM-28-e18021-s011.xlsx-Sheet1-Supplementary_table_3_The_prognostic_genes_of_each_dataset_used_in_this_study

Paper: PMC10805490 (part 1 of 6)
